Paper: PMC10758082
Gene lists read by software from the paper's tables and supplementary files (Rummagene). Names were converted to human gene symbols, whatever the organism studied; row order is not kept.

Column: IJPA-18-427.nxml--Unnamed_0
Caption: Labosis (Ankara/Türkiye) for bidirectional DNA sequence analysis. Blast (www.ncbi.nlm.nih.gov/BLAST/) was performed using reference genotypes (**Table 1**)  Reference sequences of the Echinococcus granulosus genotypes used in the studyG1G3G4G5G6G7G8G10
Genes (6): C6orf47, MSH5, PRB3, CLIC1, BAG6, GPANK1
